Paper: PMC13348333
Gene lists read by software from the paper's tables and supplementary files (Rummagene). Names were converted to human gene symbols, whatever the organism studied; row order is not kept.

Column: ADVS-9999-e76477-s001.pdf-1-Gene; ADVS-13-e76477-s001.pdf-1-Gene
Genes (18): ACAN, ADAMTS4, ADAMTS5, ADCY3, COL2A1, EGLN1, IL6, LDHA, MMP13, MT-CO1, MT-CO2, MT-ND1, PDK1, RELA, RHOA, RPL13A, SLC2A1, SOX9

Column: ADVS-9999-e76477-s001.pdf-2-abbreviations; ADVS-13-e76477-s001.pdf-2-abbreviations
Genes (21): ACAN, ADAMTS4, ADAMTS5, COL2A1, CXCL8, GAPDH, IL6, LDHA, MMP1, MMP12, MMP13, MMP14, MMP3, MMP7, MT-CO1, MT-CO2, MT-ND1, PDK1, SOX9, TCEAL1, TNF

Column: ADVS-9999-e76477-s001.pdf-3-SLC2A1; ADVS-13-e76477-s001.pdf-3-SLC2A1
Genes (6): ADCY3, EGLN1, NOX4, RELA, RHOA, TOMM20
